Paper: PMC4654810
Source: Rummagene, which extracts columns of genes from supplementary tables. Genes are given as human symbols even where the study used another organism, and not in the table's order.

Column: 12864_2015_2137_MOESM13_ESM.xlsx-SuppTable12-Unnamed_1
Genes (15): CLCNKA DVL1 ECE1 GABRD HSPG2 LUZP1 MASP2 PDPN PRDM16 PRKCZ RERE SKI SPEN UBE4B WASF2
